Source: Rummagene, which extracts columns of genes from supplementary tables. Genes are given as human symbols even where the study used another organism, and not in the table's order.

Genes (12): CD74, CD79A, DERL3, FKBP11, HERPUD1, JCHAIN, MS4A1, MZB1, PIM2, POU2F2, SEC11C, SSR4
Column: mmc1.pdf-3-Cluster_B; mmc3.pdf-15-Cluster_B

Genes (20): A2M, ADAMTS1, APP, CAVIN1, CD34, CNN3, COL4A1, EFNB2, FLT1, GNG11, IGFBP5, INSR, MCAM, MMP2, NHERF2, PLVAP, PODXL, SOX4, SPARC, TM4SF1
Column: mmc1.pdf-3-Cluster_Endothelial; mmc3.pdf-15-Cluster_Endothelial

Genes (20): AGR2, ANXA2, CD24, CLDN4, ELF3, EPCAM, GSTP1, KRT8, LGALS4, MAL2, PERP, S100A14, S100A6, S100P, SPINK1, TFF1, TM4SF1, TM4SF4, TSPAN3, TSPAN8
Column: mmc1.pdf-3-Cluster_Epithelial; mmc3.pdf-15-Cluster_Epithelial

Genes (20): ACTA2, BGN, C11orf96, CALD1, COL1A1, COL1A2, COL3A1, COL4A1, COL4A2, DCN, FN1, IGFBP7, MGP, POSTN, RGS5, SOD3, SPARC, SPARCL1, TAGLN, TIMP1
Column: mmc1.pdf-3-Cluster_Fibroblast; mmc3.pdf-15-Cluster_Fibroblast

Genes (20): ALB, ATP1B1, CD24, CFH, CLDN1, CLDN4, CP, CRP, EPCAM, FGA, PERP, S100A6, SERPINA1, SPINK1, TFF1, TM4SF1, TM4SF4, TSPAN3, TSPAN8, VNN1
Column: mmc1.pdf-3-Cluster_Hepatocyte; mmc3.pdf-15-Cluster_Hepatocyte

Genes (20): ALOX5AP, AQP9, BASP1, BCL2A1, C5AR1, CCL3, CSF3R, CXCL8, FCER1G, G0S2, IL1B, IL1RN, NAMPT, PHACTR1, PLAUR, PLEK, PPIF, SOD2, SPP1, TPSB2
Column: mmc1.pdf-3-Cluster_Myeloid; mmc3.pdf-15-Cluster_Myeloid

Genes (18): ARL4C, CCL5, CD2, CD52, CD69, CD7, CTLA4, DUSP4, GNLY, GZMA, HSPD1, ICOS, IL32, IL7R, LTB, MAF, NCOR2, RGCC
Column: mmc1.pdf-3-Cluster_T; mmc3.pdf-15-Cluster_T

Genes (8): CXCL2, CXCL8, HPGD, LGALS4, PLAC8, SPINK1, SPP1, TSPAN8
Column: mmc1.pdf-4-Cluster_0; mmc3.pdf-16-Cluster_0

Genes (8): ANXA1, JUP, KLF4, LAMB3, LMO7, PLOD2, SLC2A1, VEGFA
Column: mmc1.pdf-4-Cluster_1; mmc3.pdf-16-Cluster_1

Genes (8): BIRC5, HMGB2, MKI67, PRR11, SMC4, TOP2A, TUBA1B, TUBB
Column: mmc1.pdf-4-Cluster_2; mmc3.pdf-16-Cluster_2

Genes (11): AREG, BIRC3, CCL20, CXCL1, CXCL3, DNAJB4, LGALS3, NCOA7, S100P, TFF3, ZFAND2A
Column: mmc1.pdf-5-TM4SF4; mmc3.pdf-17-TM4SF4

Genes (10): AKAP12, APP, EFNA1, EMP1, LAMC2, NDRG1, PIM1, PMEPA1, SERPINE1, SLC20A1
Column: mmc1.pdf-5-APOL1; mmc3.pdf-17-APOL1

Genes (11): APOE, CCNB1, CENPF, DUT, H4C3, NCAPG, PCLAF, RRM2, STMN1, TYMS, UBE2C
Column: mmc1.pdf-5-TPX2; mmc3.pdf-17-TPX2

Genes (16): CCND2, CD1C, CEBPD, CLEC10A, FCER1A, FGL2, GADD45A, HLA-DRA, HSPB1, HSPD1, IL7R, NDRG2, RPS5, RTN1, S100B, SPIB
Column: mmc1.pdf-6-Cluster_CD1c_DC; mmc3.pdf-18-Cluster_CD1c_DC

Genes (15): AQP9, BCL2A1, CXCL8, DUSP6, EREG, FCN1, IL1B, IL1RN, MCEMP1, S100A8, S100A9, SOD2, THBS1, TIMP1, VCAN
Column: mmc1.pdf-6-Cluster_InfMf; mmc3.pdf-18-Cluster_InfMf

Genes (16): A2M, ACP5, AKR1B1, APOE, C1QA, C1QB, C1QC, CCL18, CTSD, GPNMB, HLA-DMB, LGMN, MS4A4A, RNASE1, SELENOP, SLC40A1
Column: mmc1.pdf-6-Cluster_ResMf; mmc3.pdf-18-Cluster_ResMf

Genes (16): ADAM8, CD36, CHI3L1, CSTB, CYP27A1, FABP5, FBP1, HK2, IFI6, IL4I1, LPL, MMP19, RNASE1, SDC2, SLC2A5, SPP1
Column: mmc1.pdf-6-Cluster_SPP1_Mf; mmc3.pdf-18-Cluster_SPP1_Mf

Paper: PMC11997497
